Source: Rummagene, which extracts columns of genes from supplementary tables. Genes are given as human symbols even where the study used another organism, and not in the table's order.

Genes (304): ADNP, AFF1, ARHGAP35, ARID1B, ARID2, ARID3A, ASH1L, ATF1, ATF2, ATF3, ATF4, ATF7, BACH1, BCOR, BDP1, BHLHE40, BMI1, BRCA1, BRD4, BRD9, BRF1, BRF2, CAVIN1, CBFA2T2, CBFA2T3, CBX1, CBX3, CBX5, CBX8, CC2D1A, CCAR2, CCNT2, CDC5L, CEBPB, CEBPZ, CHAMP1, COPS2, CREB3, CREB3L1, CREM, CSDE1, CTBP1, CTCF, CTCFL, CUX1, DACH1, DDX20, DEAF1, DIDO1, DNMT1, DPF2, E2F1, E2F4, E2F5, E2F6, E2F7, E2F8, E4F1, EHMT2, ELF4, ELK1, EMSY, EP300, EP400, ESRRA, ETS1, ETS2, ETV1, ETV6, EWSR1, FIP1L1, FOS, FOSL1, FOXA1, FOXJ2, FOXM1, FUS, GABPA, GABPB1, GATA1, GATA2, GATAD2A, GATAD2B, GMEB1, GTF2A2, GTF2B, GTF2E2, GTF3C2, HCFC1, HDAC3, HDAC6, HDAC8, HES1, HINFP, HLTF, HMBOX1, HMGN3, HNRNPH1, HNRNPK, HNRNPL, HNRNPLL, HNRNPUL1, ID3, ILF3, ILK, IRF1, IRF2, IRF9, JUN, JUNB, JUND, KAT8, KDM1A, KDM4B, KDM5B, KHSRP, KLF1, KLF13, KLF16, L3MBTL2, LARP7, LEF1, MAFF, MAFG, MAFK, MAX, MBD2, MCM2, MCM3, MCM5, MEF2A, MEF2D, MEIS2, MGA, MIER1, MITF, MNT, MTA1, MTA3, MXI1, MYBL2, MYC, MYNN, NBN, NCOA4, NCOA6, NCOR1, NELFE, NEUROD1, NFE2, NFE2L1, NFIC, NFRKB, NFXL1, NFYA, NFYB, NKRF, NONO, NR0B1, NR2C1, NR2C2, NR2F1, NR2F2, NR2F6, NR4A1, NRF1, NUFIP1, PBX2, PCBP1, PCBP2, PHB2, PHF20, PHF21A, PHF8, PKNOX1, PML, POLR2B, POLR2G, POLR2H, POLR3A, POLR3G, POU5F1, PRDM10, PRPF4, PTBP1, PTTG1, PYGO2, RAD21, RAD51, RB1, RBBP5, RBFOX2, RBM14, RBM15, RBM17, RBM22, RBM25, RBM34, RBM39, RCOR1, RELA, RFX1, RFX5, RLF, SAFB, SAFB2, SAP30, SETDB1, SFPQ, SIN3A, SIN3B, SIRT6, SIX5, SKIL, SMAD1, SMAD2, SMAD5, SMARCA5, SMARCB1, SMARCC2, SMARCE1, SMC3, SNIP1, SNRNP70, SOX6, SP1, SPI1, SREBF1, SRSF1, SRSF3, SRSF7, SRSF9, STAT5A, SUPT5H, TAF1, TAF15, TAF7, TAF9B, TAL1, TBL1XR1, TBP, TCF7, TCF7L2, TEAD2, TEAD4, TFDP1, THAP1, THRA, THRAP3, TOE1, TRIM24, TRIP13, TSC22D4, U2AF1, U2AF2, UBTF, USF1, USF2, VEZF1, XRCC3, XRCC5, YBX1, YBX3, YY1, ZBED1, ZBTB11, ZBTB2, ZBTB33, ZBTB40, ZBTB7A, ZBTB8A, ZC3H11A, ZC3H8, ZFP36, ZFP91, ZFX, ZHX1, ZKSCAN1, ZKSCAN8, ZMIZ1, ZMYM3, ZNF143, ZNF148, ZNF175, ZNF197, ZNF263, ZNF274, ZNF280A, ZNF282, ZNF318, ZNF354B, ZNF384, ZNF395, ZNF507, ZNF512, ZNF584, ZNF589, ZNF592, ZNF644, ZNF766, ZNF83, ZNF830, ZSCAN29, ZZZ3
Column: Table_2.xlsx-Pairwise_all_vs_all-TF_name_A; Table_2.xlsx-Pairwise_all_vs_all-TF_name_B; Table_3.xlsx-Base_TF_NFYB-TF_name_A; Table_3.xlsx-Base_TF_NFYB-TF_name_B
Caption: binding DNA at distal regions away from genes. The complete results are available as **Supplementary Table 2**  Results of the peak/summit overlap step between all pairs of ENCODE datasets in the K562 cell line  Click here for additional data file

Genes (406): ALX3, ASCL1, ATF4, ATF7, BACH2, BARHL2, BARX1, BATF3, BCL6B, BHLHE22, BHLHE23, BHLHE40, BHLHE41, BSX, CDX1, CDX2, CEBPA, CEBPB, CEBPD, CEBPE, CEBPG, CENPB, CLOCK, CREB1, CREB3, CREB3L1, CTCF, CTCFL, CUX1, CUX2, DBP, DLX6, DMRT3, DUX4, DUXA, E2F1, E2F2, E2F3, E2F4, E2F6, E2F7, E2F8, EBF1, EGR1, EGR2, EGR3, EGR4, EHF, ELF1, ELF3, ELF4, ELF5, ELK1, ELK3, ELK4, EMX1, EMX2, EN1, EN2, EOMES, ERF, ERG, ESR1, ESR2, ESRRB, ESX1, ETS1, ETV1, ETV2, ETV3, ETV4, ETV5, ETV6, EVX1, EVX2, FEV, FIGLA, FLI1, FOS, FOSL1, FOSL2, FOXA1, FOXB1, FOXC1, FOXC2, FOXD1, FOXD2, FOXF2, FOXG1, FOXH1, FOXI1, FOXK1, FOXK2, FOXL1, FOXO3, FOXO4, FOXO6, FOXP1, FOXP2, FOXP3, GATA2, GATA3, GATA5, GATA6, GBX1, GBX2, GCM1, GCM2, GLI2, GLIS1, GLIS2, GLIS3, GMEB2, GRHL1, GRHL2, GSC, GSC2, GSX1, GSX2, HES5, HES7, HESX1, HEY1, HEY2, HIC2, HIF1A, HINFP, HLF, HLTF, HMBOX1, HNF1A, HNF1B, HNF4G, HOXA10, HOXA13, HOXA2, HOXA5, HOXB13, HOXB2, HOXB3, HOXC10, HOXC11, HOXC12, HOXC13, HOXD11, HOXD12, HOXD13, HSF1, HSF2, HSF4, ID4, INSM1, IRF1, IRF2, IRF3, IRF4, IRF5, IRF7, IRF8, IRF9, ISL2, ISX, JDP2, JUN, JUNB, JUND, KLF13, KLF14, KLF16, KLF4, KLF5, KLF9, LBX1, LBX2, LEF1, LHX2, LHX6, LHX9, LIN54, LMX1A, LMX1B, MAFF, MAFG, MAFK, MAX, MEF2A, MEF2B, MEF2C, MEF2D, MEIS1, MEIS2, MEIS3, MEOX1, MEOX2, MGA, MITF, MIXL1, MLX, MLXIPL, MNT, MNX1, MSC, MSX1, MSX2, MTF1, MXI1, MYB, MYBL1, MYBL2, MYC, MYCN, MYF6, MZF1, NEUROD1, NEUROD2, NEUROG2, NFAT5, NFATC1, NFATC2, NFATC3, NFE2, NFIA, NFIC, NFIL3, NFIX, NFKB1, NFKB2, NFYA, NFYB, NHLH1, NKX2-3, NKX2-8, NKX3-2, NKX6-1, NKX6-2, NOTO, NR1H4, NR2C2, NR2F1, NR2F2, NR3C1, NR3C2, NR4A1, NR4A2, NRF1, NRL, OLIG1, OLIG2, OLIG3, ONECUT1, ONECUT2, ONECUT3, OTX1, OTX2, PAX1, PAX3, PAX4, PAX5, PAX7, PAX9, PBX1, PBX2, PBX3, PDX1, PHOX2A, PITX3, PKNOX1, PKNOX2, PLAG1, POU1F1, POU2F1, POU2F2, POU3F1, POU3F2, POU3F3, POU3F4, POU4F1, POU4F2, POU4F3, POU5F1, POU5F1B, POU6F1, POU6F2, PPARG, PRDM1, PROP1, PROX1, PRRX1, RARA, RAX, RAX2, RBPJ, REL, RELA, RELB, REST, RFX2, RFX3, RFX4, RFX5, RHOXF1, RORA, RORB, RORC, RREB1, RUNX1, RUNX2, RUNX3, RXRB, RXRG, SCRT1, SCRT2, SHOX, SIX1, SIX2, SMAD3, SNAI2, SOX10, SOX13, SOX15, SOX21, SOX4, SOX8, SOX9, SP1, SP2, SP3, SP4, SP8, SPDEF, SPI1, SPIB, SPIC, SREBF1, SREBF2, SRF, SRY, STAT1, STAT3, TBP, TBR1, TBX1, TBX15, TBX19, TBX2, TBX20, TBX21, TBX4, TBX5, TBXT, TCF3, TCF4, TCF7L1, TCF7L2, TEAD1, TEAD2, TEAD3, TEAD4, TEF, TFAP2A, TFAP2B, TFAP2C, TFAP4, TFCP2, TFDP1, TFE3, TFEB, TFEC, TGIF1, TGIF2, THAP1, TP53, TP63, TP73, TWIST1, UNCX, USF1, USF2, VAX1, VAX2, VDR, VENTX, VSX1, VSX2, XBP1, YY1, YY2, ZBED1, ZBTB18, ZBTB33, ZBTB7A, ZBTB7B, ZBTB7C, ZEB1, ZIC1, ZIC3, ZIC4, ZNF143, ZNF24, ZNF263, ZNF282, ZNF354C, ZNF384, ZNF410, ZNF740, ZSCAN4
Column: Table_8.xlsx-PscanChIP_Output-NAME; Table_6.xlsx-PscanChIP_output-NAME; Table_7.xlsx-PscanChIP_Output-NAME
Caption: of PBX2, since its consensus motif (CTGTCAATCA) in turn contains a CAAT subsequence (see **Supplementary Table 8**)  List of co-binding summit coordinates for NF-YB and PBX2, complete PscanChIP output, and relative position of NF-YB with respect to PBX2 sites as output by PscanChIP  Click here for additional data file

Genes (361): ADNP, AFF1, AGO1, ARHGAP35, ARID1B, ARID2, ARID3A, ARNT, ASH1L, ASH2L, ATF1, ATF2, ATF3, ATF4, ATF7, BACH1, BATF, BCL11A, BCL3, BCOR, BDP1, BHLHE40, BMI1, BRCA1, BRD4, BRD9, BRF1, BRF2, CAVIN1, CBFA2T2, CBFA2T3, CBFB, CBX1, CBX3, CBX5, CBX8, CC2D1A, CCAR2, CCNT2, CDC5L, CEBPB, CEBPZ, CHAMP1, CHD1, CHD2, CHD4, COPS2, CREB3, CREB3L1, CREM, CSDE1, CTBP1, CTCF, CTCFL, CUX1, DACH1, DDX20, DEAF1, DEK, DIDO1, DNMT1, DPF2, E2F1, E2F4, E2F5, E2F6, E2F7, E2F8, E4F1, EED, EHMT2, ELF1, ELF4, ELK1, ELK4, EMSY, EP300, EP400, ESRRA, ETS1, ETS2, ETV1, ETV6, EWSR1, EZH2, FIP1L1, FOS, FOSL1, FOXA1, FOXJ2, FOXK2, FOXM1, FUS, GABPA, GABPB1, GATA1, GATA2, GATAD2A, GATAD2B, GMEB1, GTF2A2, GTF2B, GTF2E2, GTF2F1, GTF3C2, HCFC1, HDAC2, HDAC3, HDAC6, HDAC8, HDGF, HES1, HINFP, HLTF, HMBOX1, HMGN3, HNRNPH1, HNRNPK, HNRNPL, HNRNPLL, HNRNPUL1, HSF1, ID3, IKZF2, ILF3, ILK, IRF1, IRF2, IRF3, IRF4, IRF5, IRF9, JUN, JUNB, JUND, KAT2A, KAT8, KDM1A, KDM4B, KDM5B, KHSRP, KLF1, KLF13, KLF16, KLF5, L3MBTL2, LARP7, LEF1, MAFF, MAFG, MAFK, MAX, MAZ, MBD2, MCM2, MCM3, MCM5, MEF2A, MEF2B, MEF2C, MEF2D, MEIS2, MGA, MIER1, MITF, MLLT1, MNT, MTA1, MTA2, MTA3, MXI1, MYB, MYBL2, MYC, MYNN, NBN, NCOA4, NCOA6, NCOR1, NELFE, NEUROD1, NFATC1, NFATC3, NFE2, NFE2L1, NFE2L2, NFIC, NFRKB, NFXL1, NFYA, NFYB, NKRF, NONO, NR0B1, NR2C1, NR2C2, NR2F1, NR2F2, NR2F6, NR4A1, NRF1, NUFIP1, PAX8, PBX2, PBX3, PCBP1, PCBP2, PHB2, PHF20, PHF21A, PHF8, PKNOX1, PML, POLR2A, POLR2B, POLR2G, POLR2H, POLR3A, POLR3G, POU5F1, PRDM1, PRDM10, PRPF4, PTBP1, PTTG1, PYGO2, RAD21, RAD51, RB1, RBBP5, RBFOX2, RBM14, RBM15, RBM17, RBM22, RBM25, RBM34, RBM39, RCOR1, RELA, RELB, REST, RFX1, RFX5, RLF, RUNX3, RXRA, SAFB, SAFB2, SAP30, SETDB1, SFPQ, SIN3A, SIN3B, SIRT6, SIX5, SKIL, SMAD1, SMAD2, SMAD5, SMARCA4, SMARCA5, SMARCB1, SMARCC1, SMARCC2, SMARCE1, SMC3, SNIP1, SNRNP70, SOX6, SP1, SPI1, SREBF1, SREBF2, SRSF1, SRSF3, SRSF7, SRSF9, STAT1, STAT3, STAT5A, SUPT20H, SUPT5H, TAF1, TAF15, TAF7, TAF9B, TAL1, TBL1XR1, TBP, TBX21, TCF7, TCF7L2, TEAD2, TEAD4, TFDP1, THAP1, THRA, THRAP3, TOE1, TRIM24, TRIP13, TSC22D4, U2AF1, U2AF2, UBTF, USF1, USF2, VEZF1, WRNIP1, XRCC3, XRCC5, YBX1, YBX3, YY1, ZBED1, ZBTB11, ZBTB2, ZBTB33, ZBTB40, ZBTB7A, ZBTB8A, ZC3H11A, ZC3H8, ZEB1, ZFP36, ZFP91, ZFX, ZHX1, ZKSCAN1, ZKSCAN8, ZMIZ1, ZMYM3, ZNF143, ZNF148, ZNF175, ZNF197, ZNF207, ZNF217, ZNF24, ZNF263, ZNF274, ZNF280A, ZNF282, ZNF318, ZNF354B, ZNF384, ZNF395, ZNF507, ZNF512, ZNF584, ZNF589, ZNF592, ZNF622, ZNF644, ZNF687, ZNF766, ZNF83, ZNF830, ZSCAN29, ZZZ3
Column: Table_4.xlsx-Base_TF_FOS-TF_name_A; Table_4.xlsx-Base_TF_FOS-TF_name_B
Caption: Results of the peak/summit overlap step between all pairs of ENCODE datasets in the K562 cell line within FOS peaks  Click here for additional data file

Genes (305): ADNP, AFF1, AGO1, ARHGAP35, ARID1B, ARID2, ARID3A, ASH1L, ATF1, ATF2, ATF3, ATF4, ATF7, BACH1, BCOR, BDP1, BHLHE40, BMI1, BRCA1, BRD4, BRD9, BRF1, BRF2, CAVIN1, CBFA2T2, CBFA2T3, CBX1, CBX3, CBX5, CBX8, CC2D1A, CCAR2, CCNT2, CDC5L, CEBPB, CEBPZ, CHAMP1, COPS2, CREB3, CREB3L1, CREM, CSDE1, CTBP1, CTCF, CTCFL, CUX1, DACH1, DDX20, DEAF1, DIDO1, DNMT1, DPF2, E2F1, E2F4, E2F5, E2F6, E2F7, E2F8, E4F1, EHMT2, ELF4, ELK1, EMSY, EP300, EP400, ESRRA, ETS1, ETS2, ETV1, ETV6, EWSR1, FIP1L1, FOS, FOSL1, FOXA1, FOXJ2, FOXM1, FUS, GABPA, GABPB1, GATA1, GATA2, GATAD2A, GATAD2B, GMEB1, GTF2A2, GTF2B, GTF2E2, GTF3C2, HCFC1, HDAC3, HDAC6, HDAC8, HES1, HINFP, HLTF, HMBOX1, HMGN3, HNRNPH1, HNRNPK, HNRNPL, HNRNPLL, HNRNPUL1, ID3, ILF3, ILK, IRF1, IRF2, IRF9, JUN, JUNB, JUND, KAT8, KDM1A, KDM4B, KDM5B, KHSRP, KLF1, KLF13, KLF16, L3MBTL2, LARP7, LEF1, MAFF, MAFG, MAFK, MAX, MBD2, MCM2, MCM3, MCM5, MEF2A, MEF2D, MEIS2, MGA, MIER1, MITF, MNT, MTA1, MTA3, MXI1, MYBL2, MYC, MYNN, NBN, NCOA4, NCOA6, NCOR1, NELFE, NEUROD1, NFE2, NFE2L1, NFIC, NFRKB, NFXL1, NFYA, NFYB, NKRF, NONO, NR0B1, NR2C1, NR2C2, NR2F1, NR2F2, NR2F6, NR4A1, NRF1, NUFIP1, PBX2, PCBP1, PCBP2, PHB2, PHF20, PHF21A, PHF8, PKNOX1, PML, POLR2B, POLR2G, POLR2H, POLR3A, POLR3G, POU5F1, PRDM10, PRPF4, PTBP1, PTTG1, PYGO2, RAD21, RAD51, RB1, RBBP5, RBFOX2, RBM14, RBM15, RBM17, RBM22, RBM25, RBM34, RBM39, RCOR1, RELA, RFX1, RFX5, RLF, SAFB, SAFB2, SAP30, SETDB1, SFPQ, SIN3A, SIN3B, SIRT6, SIX5, SKIL, SMAD1, SMAD2, SMAD5, SMARCA5, SMARCB1, SMARCC2, SMARCE1, SMC3, SNIP1, SNRNP70, SOX6, SP1, SPI1, SREBF1, SRSF1, SRSF3, SRSF7, SRSF9, STAT5A, SUPT5H, TAF1, TAF15, TAF7, TAF9B, TAL1, TBL1XR1, TBP, TCF7, TCF7L2, TEAD2, TEAD4, TFDP1, THAP1, THRA, THRAP3, TOE1, TRIM24, TRIP13, TSC22D4, U2AF1, U2AF2, UBTF, USF1, USF2, VEZF1, XRCC3, XRCC5, YBX1, YBX3, YY1, ZBED1, ZBTB11, ZBTB2, ZBTB33, ZBTB40, ZBTB7A, ZBTB8A, ZC3H11A, ZC3H8, ZFP36, ZFP91, ZFX, ZHX1, ZKSCAN1, ZKSCAN8, ZMIZ1, ZMYM3, ZNF143, ZNF148, ZNF175, ZNF197, ZNF263, ZNF274, ZNF280A, ZNF282, ZNF318, ZNF354B, ZNF384, ZNF395, ZNF507, ZNF512, ZNF584, ZNF589, ZNF592, ZNF644, ZNF766, ZNF83, ZNF830, ZSCAN29, ZZZ3
Column: Table_1.xlsx-Encode_datasets-TF_name; Table_5.xlsx-Base_TF_USF1-TF_name_A; Table_5.xlsx-Base_TF_USF1-TF_name_B
Caption: DNA binding proteins. The resulting list, with the respective ENCODE identifiers, is available as **Supplementary Table 1**  List of ENCODE identifiers of the ChIP-Seq datasets employed in this study  Click here for additional data file

Paper: PMC7046753
